Source: Rummagene, which extracts columns of genes from supplementary tables. Genes are given as human symbols even where the study used another organism, and not in the table's order.

Genes (39): APOE, APP, CD28, CEBPB, CSF2, ERBB2, IL18, IL2, IL21, IL33, IL4, IL6, IL7, JUN, MAP3K7, MAPK14, MYC, MYD88, NFE2L2, NR3C1, NUPR1, OSM, PPARG, PTGER4, SOCS1, STAT1, TGFB1, TICAM1, TLR2, TLR3, TLR4, TLR7, TLR9, TNF, TNFAIP3, TNFRSF1A, TNFRSF1B, VIP, ZBTB16
Column: v1.xml-Table_1-Upstream_regulator

Paper: PMC6677563
